Paper: PMC4983484
Gene lists read by software from the paper's tables and supplementary files (Rummagene). Names were converted to human gene symbols, whatever the organism studied; row order is not kept.

Column: v1.xml-Table_1-Unnamed_0
Genes (5): CNR1, DAGLA, DAGLB, FAAH, MGLL
